Source: Rummagene, which extracts columns of genes from supplementary tables. Genes are given as human symbols even where the study used another organism, and not in the table's order.

Genes (461): ABCB10, ABCB6, ABCC5, ABHD15, ABHD5, ABO, ABR, ACAP2, ACOT9, ACSF3, ACSL5, ADARB1, ADGRF4, AFDN, AGFG1, AGPAT3, AHCYL2, AIDA, AJUBA, AKAP1, AKAP13, AKIRIN2, AKR1B1, ALDH7A1, AMD1, AMFR, AMZ2, ANKMY2, ANKRD17, ANLN, ANP32B, AP2B1, AREL1, ARFGAP2, ARHGAP19, ARHGEF19, ARHGEF37, ARHGEF38, ARL6IP1, ARMCX5, ASB13, ASL, ATF5, ATP10B, ATP8A1, ATP9A, AURKA, B3GALT5, BICDL2, BLOC1S6, BMP8B, BMPR2, BNIP1, BRK1, BTNL3, BTNL8, C1orf116, CABLES1, CACFD1, CAMKK2, CASP6, CBX1, CBX3, CC2D1B, CCDC167, CCDC85C, CCL24, CCNA2, CCNB1IP1, CCNB2, CCNG1, CCP110, CCRL2, CD70, CDC25B, CDC26, CDC42EP2, CDIP1, CDK1, CDKN2B, CDX2, CENPE, CEP20, CEP70, CEP97, CFAP36, CHD6, CHD9NB, CHFR, CHP2, CHPF2, CIDEB, CISD1, CKS1B, CKS2, CLCF1, CLIP1, CNKSR3, CNN3, CNOT7, CNPPD1, COBL, COPS4, CORO7, COTL1, CPEB2, CPM, CPT2, CPVL, CSNK2A1, CTDSP1, CWC15, DBNL, DCLRE1C, DCP2, DEPDC1, DEPDC1B, DHRS11, DHX40, DIP2A, DISP2, DLAT, DLGAP5, DMAC1, DNAJC7, DNALI1, DNMBP, DTX3L, DUSP6, DZIP3, EFL1, EHBP1L1, EHF, EIF2A, EIF3H, EIF3L, EIF4B, EIF5, ELP5, ENDOD1, ENSA, ENTPD6, FBH1, FBL, FDXR, FRMD3, FSBP, FURIN, FUT4, FXR1, GADD45B, GAMT, GBA2, GCLC, GCNT3, GCNT4, GDF15, GGH, GLYR1, GNL1, GPATCH8, GPRC5A, GRAMD1B, GRIN2B, GRPEL2, GSTM3, GUCY2C, H2BC21, HILPDA, HIVEP1, HJURP, HMGB2, HNRNPA1, HNRNPC, HNRNPD, HOXB9, HPS6, HSBP1, HSPA1A, IFI6, IFNLR1, IGFBP1, IL17RA, IL22RA1, IL33, IL4R, IQCE, IRF1, IRS1, IRS2, ITGA2, JAK2, JOSD1, KCTD17, KDM1B, KIAA0040, KIF13B, KIF18A, KIF1B, KIF1C, KIF2C, KLF12, KNSTRN, KRT10, LAMB1, LETM1, LRRC42, LRRC66, LSAMP, LTA4H, LUC7L2, LYRM1, LYZ, LZTFL1, MACIR, MAP3K5, MAP7, MAPK1IP1L, MAST3, MAU2, MCM3AP, MED30, MGAT4B, MGLL, MICAL2, MIEF1, MMP15, MRPL30, MRPS15, MSANTD3, MST1R, MT1X, MTCL1, MTHFD2, MTSS2, MUC5B, MXD3, MYD88, MYO1E, MYO7B, N4BP1, NABP1, NAP1L1, NAT1, NAT2, NCBP3, NCOA5, NEK2, NGDN, NIPSNAP1, NIPSNAP2, NME2, NME7, NMNAT1, NONO, NOTCH3, NPC2, NPLOC4, NR1I2, NUCKS1, NUF2, OAZ2, OGDH, OLA1, P2RY1, P3H1, PADI2, PARP12, PARP4, PARPBP, PBK, PBX2, PCLAF, PCM1, PCSK6, PCSK7, PDGFA, PDPK1, PGAP6, PGCKA1, PHB2, PHETA1, PIF1, PIGZ, PIK3CB, PITPNA, PITPNM3, PLAGL1, PLCL2, PLEKHA6, PLXNA2, PMPCB, POLR1D, PPFIA1, PPIC, PPP3CA, PRC1, PRCP, PRDX3, PROCR, PRR11, PSMB10, PSRC1, PTPRB, PTTG1, PYGB, RAB13, RAD54B, RAD54L, RAPGEF2, RASGRF2, RASSF5, RDH10, RHOBTB1, RIPK1, RIPK3, RNF103, RNF170, ROBO1, RPL10A, RPL17, RPL21, RPL22, RPL24, RPL3, RPL35A, RPL4, RPL5, RPL6, RPS25, RPS4X, RPS6KA3, RPSA, RSL24D1, RSRC2, SACK1D, SAP30L, SARM1, SAV1, SCG5, SCYL3, SEC22C, SEMA6A, SERPINB8, SERPINE2, SESN3, SESTD1, SF1, SGK1, SGMS2, SH3BGRL, SHROOM4, SIDT1, SIPA1L3, SLC15A1, SLC16A9, SLC17A9, SLC1A1, SLC25A6, SLC27A4, SLC29A3, SLC35C1, SLC35D1, SLC35F5, SLC35H1, SLC37A1, SLC39A14, SLC43A2, SLC6A20, SLC6A6, SLC9A7, SMARCA1, SMG9, SMIM12, SMS, SNX19, SNX5, SNX8, SPAG5, SPIRE1, SPPL2A, SPR, SPRY2, SRXN1, STAM2, STARD13, STIM2, STX18, STXBP5, SUMF1, SUMO3, SVIL, SYT12, SYTL4, TANC2, TAPBPL, TBC1D13, TCEAL4, TCEAL8, TCIM, TEP1, TERF2IP, THSD4, TICRR, TIMM10B, TJP1, TM6SF2, TMEM101, TMEM127, TMEM165, TMEM62, TMEM69, TMEM9, TOP2A, TP53INP2, TPRG1L, TPX2, TRANK1, TRAPPC10, TRIB2, TRIM21, TRIQK, TRMT112, TROAP, TSKU, TSPAN12, TTC9C, TTK, TULP4, TXNDC12, UBA7, UBE2C, UBE2D1, UBE2S, UBL4A, UBN1, UBTF, UCP2, UGGT2, VAV2, VDR, VPS4B, VSIG10, WDR45B, WSCD1, YBX1, YWHAH, ZBTB7C, ZDHHC5, ZFP36L2, ZFP62, ZFP90, ZNF133, ZNF286A, ZNF426, ZNF607, ZNF639, ZNF92, ZNFX1, ZRANB3, ZZEF1
Column: 41598_2020_80240_MOESM3_ESM.xlsx-Enteroendocrine_All-Ensembl_ID
Caption: deconvolution has been used to infer cell-type-specific expression quantitative trait loci from bulk RNA-seq data**2**  Supplementary Information

Genes (462): ABCB10, ABCB6, ABCC5, ABHD15, ABHD5, ABO, ABR, ACAP2, ACOT9, ACSF3, ACSL5, ADARB1, ADGRF4, AFDN, AGFG1, AGPAT3, AHCYL2, AIDA, AJUBA, AKAP1, AKAP13, AKIRIN2, AKR1B1, ALDH7A1, AMD1, AMFR, AMZ2, ANKMY2, ANKRD17, ANLN, ANP32B, AP2B1, AREL1, ARFGAP2, ARHGAP19, ARHGEF19, ARHGEF37, ARHGEF38, ARL6IP1, ARMCX5, ASB13, ASL, ATF5, ATP10B, ATP8A1, ATP9A, AURKA, B3GALT5, BICDL2, BLOC1S6, BMP8B, BMPR2, BNIP1, BRK1, BTNL3, BTNL8, C1orf116, CABLES1, CACFD1, CAMKK2, CASP6, CBX1, CBX3, CC2D1B, CCDC167, CCDC85C, CCL24, CCNA2, CCNB1IP1, CCNB2, CCNG1, CCP110, CCRL2, CD70, CDC25B, CDC26, CDC42EP2, CDIP1, CDK1, CDKN2B, CDX2, CENPE, CEP20, CEP70, CEP97, CFAP36, CHD6, CHFR, CHP2, CHPF2, CIDEB, CISD1, CKS1B, CKS2, CLCF1, CLIP1, CNKSR3, CNN3, CNOT7, CNPPD1, COBL, COPS4, CORO7, COTL1, CPEB2, CPM, CPT2, CPVL, CSNK2A1, CTDSP1, CWC15, DBNL, DCLRE1C, DCP2, DEPDC1, DEPDC1B, DHRS11, DHX40, DIP2A, DISP2, DLAT, DLGAP5, DMAC1, DNAJC7, DNALI1, DNMBP, DTX3L, DUSP6, DZIP3, EFL1, EHBP1L1, EHF, EIF2A, EIF3H, EIF3L, EIF4B, EIF5, ELP5, ENDOD1, ENSA, ENTPD6, FBH1, FBL, FDXR, FRMD3, FSBP, FURIN, FUT4, FXR1, GADD45B, GAMT, GBA2, GCLC, GCNT3, GCNT4, GDF15, GGH, GLYR1, GNL1, GPATCH8, GPRC5A, GRAMD1B, GRIN2B, GRPEL2, GSTM3, GUCY2C, H2BC21, HILPDA, HIVEP1, HJURP, HMGB2, HNRNPA1, HNRNPC, HNRNPD, HOXB9, HPS6, HSBP1, HSPA1A, IFI6, IFNLR1, IGFBP1, IL17RA, IL22RA1, IL33, IL4R, IQCE, IRF1, IRS1, IRS2, ITGA2, JAK2, JOSD1, KCTD17, KDM1B, KIAA0040, KIF13B, KIF18A, KIF1B, KIF1C, KIF2C, KLF12, KLHL23, KNSTRN, KRT10, LAMB1, LETM1, LRRC42, LRRC66, LSAMP, LTA4H, LUC7L2, LYRM1, LYZ, LZTFL1, MACIR, MAP3K5, MAP7, MAPK1IP1L, MAST3, MAU2, MCM3AP, MED30, MGAT4B, MGLL, MICAL2, MIEF1, MMP15, MRPL30, MRPS15, MSANTD3, MST1R, MT-CYB, MT1X, MTCL1, MTHFD2, MTSS2, MUC5B, MXD3, MYD88, MYO1E, MYO7B, N4BP1, NABP1, NAP1L1, NAT1, NAT2, NCBP3, NCOA5, NEK2, NGDN, NIPSNAP1, NIPSNAP2, NME2, NME7, NMNAT1, NONO, NOTCH3, NPC2, NPLOC4, NR1I2, NUCKS1, NUF2, OAZ2, OGDH, OLA1, P2RY1, P3H1, PADI2, PARP12, PARP4, PARPBP, PBK, PBX2, PCLAF, PCM1, PCSK6, PCSK7, PDGFA, PDPK1, PGAP6, PGCKA1, PHB2, PHETA1, PIF1, PIGZ, PIK3CB, PITPNA, PITPNM3, PLAGL1, PLCL2, PLEKHA6, PLXNA2, PMPCB, POLR1D, PPFIA1, PPIC, PPP3CA, PRC1, PRCP, PRDX3, PROCR, PRR11, PSMB10, PSRC1, PTPRB, PTTG1, PYGB, RAB13, RAD54B, RAD54L, RAPGEF2, RASGRF2, RASSF5, RDH10, RHOBTB1, RIPK1, RIPK3, RNF103, RNF170, ROBO1, RPL10A, RPL17, RPL21, RPL22, RPL24, RPL3, RPL35A, RPL4, RPL5, RPL6, RPS25, RPS4X, RPS6KA3, RPSA, RSL24D1, RSRC2, SACK1D, SAP30L, SARM1, SAV1, SCG5, SCYL3, SEC22C, SEMA6A, SERPINB8, SERPINE2, SESN3, SESTD1, SF1, SGK1, SGMS2, SH3BGRL, SHROOM4, SIDT1, SIPA1L3, SLC15A1, SLC16A9, SLC17A9, SLC1A1, SLC25A6, SLC27A4, SLC29A3, SLC35C1, SLC35D1, SLC35F5, SLC35H1, SLC37A1, SLC39A14, SLC43A2, SLC6A20, SLC6A6, SLC9A7, SMARCA1, SMG9, SMIM12, SMS, SNX19, SNX5, SNX8, SPAG5, SPIRE1, SPPL2A, SPR, SPRY2, SRXN1, STAM2, STARD13, STIM2, STX18, STXBP5, SUMF1, SUMO3, SVIL, SYT12, SYTL4, TANC2, TAPBPL, TBC1D13, TCEAL4, TCEAL8, TCIM, TEP1, TERF2IP, THSD4, TICRR, TIMM10B, TJP1, TM6SF2, TMEM101, TMEM127, TMEM165, TMEM62, TMEM69, TMEM9, TOP2A, TP53INP2, TPRG1L, TPX2, TRANK1, TRAPPC10, TRIB2, TRIM21, TRIQK, TRMT112, TROAP, TSKU, TSPAN12, TTC9C, TTK, TULP4, TXNDC12, UBA7, UBE2C, UBE2D1, UBE2S, UBL4A, UBN1, UBTF, UCP2, UGGT2, VAV2, VDR, VPS4B, VSIG10, WDR45B, WSCD1, YBX1, YWHAH, ZBTB7C, ZDHHC5, ZFP36L2, ZFP62, ZFP90, ZNF133, ZNF286A, ZNF426, ZNF607, ZNF639, ZNF92, ZNFX1, ZRANB3, ZZEF1
Column: 41598_2020_80240_MOESM3_ESM.xlsx-Enteroendocrine_All-HGNC
Caption: deconvolution has been used to infer cell-type-specific expression quantitative trait loci from bulk RNA-seq data**2**  Supplementary Information

Genes (85): ABCC3, ABCC5, ABHD15, AGFG2, AMIGO2, ANK3, ANXA6, ATF5, ATF7IP, BMP1, CCNA2, CCNB2, CDC25B, CDC42EP2, CELSR1, CENPE, CEP170, CHD1L, CLMN, CTSO, DISP2, EGFR, EHF, EIF4E3, ENTPD5, FOS, FUT2, GATM, GCH1, GCLC, GDF15, GNL1, GPR153, IL22RA1, ILDR1, IQCE, IRS1, KCTD17, LAMA4, LEMD2, LHFPL2, MAML3, MAP3K5, MAPK7, MAST2, MAST3, MGLL, MICAL2, N4BP1, NEK2, P2RY1, PADI2, PLEKHN1, POC1A, RAB31, RBFOX2, RBMXL1, RCN1, RGL2, RNPEPL1, RRM2B, SAMD9L, SCG5, SCIN, SLC15A1, SLC17A9, SLC25A4, SLC5A9, SMARCA1, SPIRE1, STMN1, STRADB, STXBP5, SULF2, SYTL5, TEAD2, TNFRSF21, TRANK1, TRIQK, TSPAN1, TTC22, TUBA1A, ZFP62, ZFP90, ZNFX1
Column: 41598_2020_80240_MOESM3_ESM.xlsx-Enteroendocrine_Regulators-Ensembl_ID; 41598_2020_80240_MOESM3_ESM.xlsx-Enteroendocrine_Regulators-HGNC
Caption: deconvolution has been used to infer cell-type-specific expression quantitative trait loci from bulk RNA-seq data**2**  Supplementary Information

Genes (488): A4GALT, ABCA3, ABCG1, ABITRAM, ABTB2, ACHE, ACY1, ADAM19, ADRA1D, AGAP9, AGFG1, AK9, AKAP8, AKR7L, ALOX5AP, ALPK3, ALPP, AMDHD1, ANKRD24, APOBEC3D, APPL1, ARHGEF16, ARID3C, ARL13B, ARL6IP6, ARMCX5, ARRDC4, AS3MT, ASCL2, ATAD5, ATG16L1, ATP9A, ATXN10, AXDND1, B3GALT4, BASP1, BBIP1, BBS2, BCLAF1, BCLAF1P2, BDNF, BEGAIN, BEND6, BMP8B, BNIP2, BTBD9, C11orf24, C11orf86, C12orf57, C17orf114, C5orf46, C7orf25, C9orf40, CALCA, CAPN11, CATSPERE, CC2D2A, CCDC187, CCDC191, CCDC7, CCP110, CCR9, CDC25C, CDC40, CDHR2, CDKN1A, CDR2L, CEACAM1, CEACAM18, CEACAM3, CEACAM7, CELA3B, CEP15, CEP295, CEP57, CEP70, CERCAM, CFAP70, CHD9, CHPF2, CHST6, CIMAP1C, CLCN2, CLHC1, CLK4, CNBD2, CNOT7, CNTNAP1, CNTNAP3, COL5A3, CRTC1, CSF2, CSRNP2, CTAGE1, CUBN, CUTA, CWC22, CYP24A1, CYP2C18, CYP2E1, CYRIB, DCBLD1, DCP2, DDX39A, DDX60L, DHRS9, DHX15, DHX32, DIRAS2, DISP2, DLG2, DLGAP1, DMC1, DNAJC1, DNAJC27, DOCK4, DUOX1, DUOXA1, DUOXA2, DUSP15, DUSP18, ECE1, EDEM2, EED, EFNB3, EIF4E3, EML4, ENTPD1, EPB41L3, EVPLL, EXOSC8, FADS6, FAM174C, FAM185A, FAM20A, FAM220A, FAM229B, FAM32A, FAM3D, FARS2, FBLN2, FERMT2, FOXA2, FREM2, FUBP1, FURIN, FXN, G0S2, GALNT6, GAS2, GBGT1, GDPD1, GGPS1, GLRA2, GOLGA8R, GPM6B, GPR63, GPR78, GPRASP2, GPX8, GRIN1, GTF2E1, GUCA2A, GVQW3, H2BC9, HAUS3, HIVEP1, HLA-DOB, HLA-G, HMGN2, HMGN5, HMSD, HNRNPA1, HNRNPH1, HOGA1, HS3ST1, HSPA2, HYAL2, IFFO2, IFI44, IFNE, IFNLR1, IFT172, IKZF1, IL12RB2, IL17RC, IL1A, IL37, INO80D, INTS12, ISG15, ISG20, ITM2C, KCNQ3, KCNV1, KDM3B, KLHL13, KPNA5, KPNB1, KRT16, LAT, LBR, LCLAT1, LGI4, LOC122526780, LPAR5, LPAR6, LRIG2, LRRC75B, LRRTM1, LUC7L2, LY6E, LY6G6C, MAP3K11, MAPKBP1, MAPT, MBD4, MBLAC1, MDK, MEAK7, MEI1, METTL4, MGMT, MMP17, MNMIP1, MNS1, MOB1B, MON2, MPP3, MRPL2, MRPS14, MSRB2, MT1G, MT1H, MT3, MTHFD2, MTHFD2L, MTMR1, MXRA8, MYO16, NAA35, NAGS, NCDN, NEDD1, NEFM, NFS1, NINJ2, NIPAL4, NKAP, NME7, NMNAT1, NOMO3, NPIPB5, NRBF2, ODAM, OLFM2, OMP, OSBP2, OTOP3, P2RX4, PACRG, PANX2, PAPLN, PCDHA1, PCDHA10, PCDHA11, PCDHA12, PCDHA13, PCDHA2, PCDHA3, PCDHA4, PCDHA5, PCDHA6, PCDHA7, PCDHA8, PCDHA9, PCDHAC1, PCDHB14, PDGFB, PDIK1L, PDZRN3, PEDS1, PEG10, PEX11G, PGAP6, PGF, PHETA1, PHF12, PHF23, PI4KB, PIGK, PIGP, PINK1, PLA2G4F, PLEKHG2, PLEKHH1, PNCK, PNLIPRP2, POLE2, POLR1D, PPIL3, PPM1K, PPP1R3G, PPP1R42, PPWD1, PQBP1, PRICKLE3, PRKAB2, PRKAG2, PRKAR2B, PRPF3, PRPF38B, PRPF39, PRR19, PRSS23, PTBP2, PTBP3, PTGER2, PTPRR, QPRT, QTGAL, RAB2B, RAB31, RAB6D, RABIF, RAPSN, RASGRF1, RASGRF2, RBM20, RBM28, RBM43, RBMX2, REN, RHBDD2, RHOBTB1, RND1, RNF14, RNF170, RNF186, RNF38, RORC, RP1L1, RPF2, RPL12, RPL19, RPL26L1, RPS12, RPS23, RPS3, SCART1, SCN5A, SCX, SDCBP2, SEC24B, SEMA5A, SEPTIN1, SERPINA1, SGK3, SGTB, SH3BGR, SH3D19, SH3RF3, SHISA8, SHISAL1, SHROOM1, SHROOM4, SIK3, SIRT1, SIRT7, SLC10A3, SLC10A7, SLC15A1, SLC16A9, SLC1A1, SLC30A3, SLC36A4, SLC38A4, SLC47A2, SLC4A4, SLC51A, SLC6A8, SLC9A3, SLCO2A1, SMIM31, SMIM5, SNAPC2, SNX16, SOWAHA, SOWAHD, SOX7, SPAG8, SPART, SPMIP4, SPMIP5, SPRED3, SRSF11, ST13, STMN3, STX18, SULT1A4, SYNPO2L, TARS1, TCEAL8, TECTA, TENM4, TERF1, TESK1, TEX264, THBS1, THNSL2, TIGD7, TINF2, TMEFF1, TMEM120A, TMEM132B, TMEM171, TMEM176A, TMEM176B, TMEM187, TMEM229B, TMEM41A, TMEM47, TMEM74B, TMEM86A, TMOD1, TNFRSF1B, TNFRSF6B, TNIP2, TNMD, TNRC6B, TPRG1L, TRAPPC4, TRIM13, TRIM14, TRPM6, TRPV3, TSLIG2, TSPAN18, TTC33, TTC9, TUBAL3, TUBB6, UBAP1, UBE3D, UHRF2, UPK3BL1, VBP1, VDR, VSIG2, WDR17, WDR45, WDR6, WDR72, WFDC12, WNT2B, WNT6, WTAP, XNDC1N, XYLT1, YPEL2, ZBTB10, ZBTB21, ZC3H15, ZCRB1, ZNF177, ZNF225, ZNF274, ZNF280C, ZNF45, ZNF487, ZNF488, ZNF507, ZNF513, ZNF528, ZNF546, ZNF559, ZNF615, ZNF620, ZNF649, ZNF696, ZNF71, ZNF784, ZNF823, ZNF827, ZNF829, ZNF836, ZNF93, ZRANB3
Column: 41598_2020_80240_MOESM3_ESM.xlsx-Immature_Colonocyte_All-Ensembl_ID
Caption: deconvolution has been used to infer cell-type-specific expression quantitative trait loci from bulk RNA-seq data**2**  Supplementary Information

Genes (488): A4GALT, ABCA3, ABCG1, ABITRAM, ABTB2, ACHE, ACTL10, ACY1, ADAM19, ADRA1D, AGAP9, AGFG1, AK9, AKAP8, AKR7L, ALOX5AP, ALPK3, ALPP, AMDHD1, ANKRD24, APOBEC3D, APPL1, ARHGEF16, ARID3C, ARL13B, ARL6IP6, ARMCX5, ARRDC4, AS3MT, ASCL2, ATAD5, ATG16L1, ATP9A, ATXN10, AXDND1, B3GALT4, BASP1, BBIP1, BBS2, BCLAF1, BCLAF1P2, BDNF, BEGAIN, BEND6, BMP8B, BNIP2, BTBD9, C11orf24, C11orf86, C12orf57, C5orf46, C7orf25, C9orf40, CALCA, CAPN11, CATSPERE, CC2D2A, CCDC187, CCDC191, CCDC7, CCP110, CCR9, CDC25C, CDC40, CDHR2, CDKN1A, CDR2L, CEACAM1, CEACAM18, CEACAM3, CEACAM7, CELA3B, CEP15, CEP295, CEP57, CEP70, CERCAM, CFAP70, CHD9, CHPF2, CHST6, CIMAP1C, CLCN2, CLHC1, CLK4, CNBD2, CNOT7, CNTNAP1, CNTNAP3, COL5A3, CRTC1, CSF2, CSRNP2, CTAGE1, CUBN, CUTA, CWC22, CYP24A1, CYP2C18, CYP2E1, CYRIB, DCBLD1, DCP2, DDX39A, DDX60L, DHRS9, DHX15, DHX32, DIRAS2, DISP2, DLG2, DLGAP1, DMC1, DNAJC1, DNAJC27, DOCK4, DUOX1, DUOXA1, DUOXA2, DUSP15, DUSP18, ECE1, EDEM2, EED, EFNB3, EIF4E3, EML4, ENTPD1, EPB41L3, EVPLL, EXOSC8, FADS6, FAM174C, FAM185A, FAM20A, FAM220A, FAM229B, FAM32A, FAM3D, FARS2, FBLN2, FERMT2, FOXA2, FREM2, FUBP1, FURIN, FXN, G0S2, GALNT6, GAS2, GBGT1, GDPD1, GGPS1, GLRA2, GOLGA8R, GPM6B, GPR63, GPR78, GPRASP2, GPX8, GRIN1, GTF2E1, GUCA2A, GVQW3, H2BC9, HAUS3, HIVEP1, HLA-DOB, HLA-G, HMGN2, HMGN5, HMSD, HNRNPA1, HNRNPH1, HOGA1, HS3ST1, HSPA2, HYAL2, IFFO2, IFI44, IFNE, IFNLR1, IFT172, IKZF1, IL12RB2, IL17RC, IL1A, IL37, INO80D, INTS12, ISG15, ISG20, ITM2C, KCNQ3, KCNV1, KDM3B, KLHL13, KPNA5, KPNB1, KRT16, LAT, LBR, LCLAT1, LGI4, LPAR5, LPAR6, LRIG2, LRRC75B, LRRTM1, LUC7L2, LY6E, LY6G6C, MAP3K11, MAPKBP1, MAPT, MBD4, MBLAC1, MDK, MEAK7, MEI1, METTL4, MGMT, MMP17, MNMIP1, MNS1, MOB1B, MON2, MPP3, MRPL2, MRPS14, MSRB2, MT1G, MT1H, MT3, MTHFD2, MTHFD2L, MTMR1, MXRA8, MYO16, MYO18A, NAA35, NAGS, NBL1, NCDN, NEDD1, NEFM, NFS1, NINJ2, NIPAL4, NKAP, NME7, NMNAT1, NOMO3, NPIPB5, NRBF2, ODAM, OLFM2, OMP, OSBP2, OTOP3, P2RX4, PACRG, PANX2, PAPLN, PCDHA1, PCDHA10, PCDHA11, PCDHA12, PCDHA13, PCDHA2, PCDHA3, PCDHA4, PCDHA5, PCDHA6, PCDHA7, PCDHA8, PCDHA9, PCDHAC1, PCDHB14, PDGFB, PDIK1L, PDZRN3, PEDS1, PEG10, PEX11G, PGAP6, PGF, PHETA1, PHF12, PHF23, PI4KB, PIGK, PIGP, PINK1, PLA2G4F, PLEKHG2, PLEKHH1, PNCK, PNLIPRP2, POLE2, POLR1D, PPIL3, PPM1K, PPP1R3G, PPP1R42, PPWD1, PQBP1, PRICKLE3, PRKAB2, PRKAG2, PRKAR2B, PRPF3, PRPF38B, PRPF39, PRR19, PRSS23, PTBP2, PTBP3, PTGER2, PTPRR, QPRT, QTGAL, RAB2B, RAB31, RAB6D, RABIF, RAPSN, RASGRF1, RASGRF2, RBM20, RBM28, RBM43, RBMX2, REN, RHBDD2, RHOBTB1, RND1, RNF14, RNF170, RNF186, RNF38, RORC, RP1L1, RPF2, RPL12, RPL19, RPL26L1, RPS12, RPS23, RPS3, SCART1, SCN5A, SCX, SDCBP2, SEC24B, SEMA5A, SEPTIN1, SERPINA1, SGK3, SGTB, SH3BGR, SH3D19, SH3RF3, SHISA8, SHISAL1, SHROOM1, SHROOM4, SIK3, SIRT1, SIRT7, SLC10A3, SLC10A7, SLC15A1, SLC16A9, SLC1A1, SLC30A3, SLC36A4, SLC38A4, SLC47A2, SLC4A4, SLC51A, SLC6A8, SLC9A3, SLCO2A1, SMIM31, SMIM5, SNAPC2, SNX16, SOWAHA, SOWAHD, SOX7, SPAG8, SPART, SPMIP4, SPMIP5, SPRED3, SRSF11, ST13, STMN3, STX18, SULT1A4, SYNPO2L, TARS1, TAS2R14, TCEAL8, TECTA, TENM4, TERF1, TESK1, TEX264, THBS1, THNSL2, TIGD7, TINF2, TMEFF1, TMEM120A, TMEM132B, TMEM171, TMEM176A, TMEM176B, TMEM187, TMEM229B, TMEM41A, TMEM47, TMEM74B, TMEM86A, TMOD1, TNFRSF1B, TNFRSF6B, TNIP2, TNMD, TNRC6B, TPRG1L, TRAPPC4, TRIM13, TRIM14, TRPM6, TRPV3, TSLIG2, TSPAN18, TTC33, TTC9, TUBAL3, TUBB6, UBAP1, UBE3D, UHRF2, UPK3BL1, VBP1, VDR, VSIG2, WDR17, WDR45, WDR6, WDR72, WFDC12, WNT2B, WNT6, WTAP, XYLT1, YPEL2, ZBTB10, ZBTB21, ZC3H15, ZCRB1, ZNF177, ZNF274, ZNF280C, ZNF45, ZNF487, ZNF488, ZNF507, ZNF513, ZNF528, ZNF546, ZNF559, ZNF615, ZNF620, ZNF649, ZNF696, ZNF71, ZNF784, ZNF823, ZNF827, ZNF829, ZNF836, ZNF93, ZRANB3
Column: 41598_2020_80240_MOESM3_ESM.xlsx-Immature_Colonocyte_All-HGNC
Caption: deconvolution has been used to infer cell-type-specific expression quantitative trait loci from bulk RNA-seq data**2**  Supplementary Information

Genes (1119): AACS, AASDHPPT, ABCA7, ABCB10, ABCE1, ABCF2, ABHD10, ABHD11, ABHD13, ACAA2, ACADM, ACADSB, ACADVL, ACTR3B, ACY1, ADAMTSL5, ADAT3, ADCY6, ADM2, AGK, AGL, AGPAT2, AHDC1, AHSA1, AKIRIN2, AKR7A2, AKR7L, ALDH2, ALDH3B1, ALDOC, ALG10, ALKBH8, ALS2CL, AMD1, AMER1, ANAPC1, ANAPC4, ANKRD16, ANO8, AP3M1, AP4S1, API5, APPL1, AQP7, AQR, ARHGAP27, ARHGEF10L, ARHGEF16, ARHGEF2, ARHGEF28, ARL13B, ARSA, ASF1A, ATAD2, ATG16L1, ATOSB, ATP13A2, ATP13A3, ATP6AP1, ATP6V0A1, ATP6V1C1, ATPSCKMT, ATR, AUNIP, B3GNT7, B3GNT8, BAG2, BAK1, BAZ1B, BAZ2A, BBS10, BCAS2, BCCIP, BCL2L1, BCL3, BCL9L, BCLAF1, BCS1L, BICC1, BLCAP, BMAL1, BOD1, BORCS7, BRCC3, BRIX1, BTAF1, C11orf24, C11orf86, C17orf67, C1orf74, C2CD2L, C2CD5, C5orf24, C9orf40, C9orf78, CACYBP, CALM3, CAPG, CARD10, CARNMT1, CASP8, CASP8AP2, CBFB, CBLC, CC2D1A, CCDC112, CCDC120, CCDC138, CCDC22, CCDC24, CCDC86, CCR9, CCT2, CCT5, CCT6A, CD276, CD47, CD59, CDA, CDC123, CDC16, CDC6, CDK18, CDR2L, CDX1, CEBPZOS, CELF2, CEP15, CEP290, CEP78, CFAP97, CHAF1A, CHAMP1, CHKB, CHML, CHORDC1, CHPF, CIB1, CIB2, CIST1, CKLF, CLASP2, CLCC1, CLCN2, CLDN4, CLIC1, CLIC3, CLOCK, CLTB, CNOT7, CNTLN, COA7, COG2, COMMD8, COQ3, CPSF6, CRAT, CRB3, CRELD1, CRY2, CRYBG2, CSRNP1, CST3, CTNNBL1, CTPS1, CTR9, CTSZ, CUL1, CYB5D1, CYB5R3, CYCS, CYP3A5, CYP4F12, CYSTM1, DARS2, DBR1, DCAF13, DCDC2, DCHS1, DCK, DCLRE1B, DCPS, DCTPP1, DDI2, DDR1, DDX1, DDX10, DDX18, DDX21, DDX27, DDX31, DDX42, DDX46, DDX51, DDX52, DDX55, DEK, DENND11, DENR, DFFA, DGAT1, DGKA, DGKQ, DHFR, DHFR2, DHODH, DHX29, DHX33, DHX37, DHX57, DHX9, DIMT1, DISP2, DKK1, DMTN, DNA2, DNAAF10, DNAI4, DNAJC10, DNAJC21, DNAJC22, DNAJC24, DNAJC5, DNASE1L1, DOK4, DOT1L, DPM1, DPP8, DSC3, DSG3, DTD2, DUT, DVL1, DYNLRB1, E4F1, ECHDC2, EDN1, EEIG1, EFNB1, EFTUD2, EGFL7, EHD2, EID1, EIF1AX, EIF2B1, EIF2B3, EIF2S1, EIF3A, EIF3C, EIF5B, ELK3, ELMO3, ELOVL1, ELP1, ELP2, EMC10, ENOPH1, ENOX2, ENTPD2, EOLA1, EPHA2, EPM2AIP1, EPN1, EPRS1, EPS8L1, EPS8L2, ERAL1, ERG28, ERGIC3, ESF1, ESPN, ETF1, ETFB, ETHE1, EVPL, EXD3, EXOC6, EXOG, EXOSC2, EXOSC8, EYA2, FA2H, FAAH, FABP5, FAM13B, FAM169A, FAM193B, FAM216A, FAM217B, FAM234A, FAM3D, FAM81A, FANCC, FANCD2, FANCE, FAR1, FASTKD2, FASTKD5, FBRS, FBXL4, FBXO30, FCF1, FCGRT, FCHSD1, FDPS, FECH, FGF2, FGFR2, FGFR3, FIBCD1, FIGNL1, FKBP1B, FKBP8, FKTN, FLOT1, FOXP4, FUBP1, FUOM, FUS, FUT9, FZD3, FZD4, FZD6, G0S2, G3BP1, GABPA, GAL3ST1, GALNS, GASK1B, GCFC2, GDI1, GDPD2, GDPD5, GEM, GEMIN5, GEN1, GFM1, GGA1, GGA2, GGT7, GIGYF2, GINS3, GINS4, GIPC1, GJB1, GLB1, GLMN, GLRX, GMNN, GNAI2, GNE, GNL3, GNPAT, GNPNAT1, GNPTG, GON7, GOPC, GPA33, GPAM, GPATCH4, GPR108, GPR153, GPX3, GRK5, GRSF1, GRWD1, GTF2A2, GTPBP2, GUCA2A, GUCD1, GUK1, GYG2, H2BC4, H2BC8, H6PD, HACL1, HAUS6, HAUS7, HCN3, HDAC2, HDHD3, HEATR1, HERC2, HIVEP3, HK2, HNRNPH1, HNRNPH3, HNRNPK, HNRNPR, HNRNPU, HOOK2, HPCAL1, HPDL, HPF1, HRCT1, HS2ST1, HS6ST2, HSD17B7, HSP90AA1, HSPA12A, HSPA4L, HSPA8, HSPA9, HSPD1, HSPH1, HTATSF1, HYAL2, IARS1, IBA57, ICE1, ICE2, IFFO2, IFI16, IFT81, IGFBP4, IGSF8, IL17RC, IL1A, IMP3, IMPACT, INO80, INPP5A, INTS13, INTS14, INTS8, IP6K2, IPO11, IPO7, IRAK1BP1, ISCA1, ISG20, ITGA5, ITGB1BP1, ITGB4, ITM2C, ITPA, JUNB, JUP, KANSL3, KAT7, KCNK6, KCTD21, KDM5C, KDSR, KIAA1549L, KIF12, KIF3A, KITLG, KLC4, KLF7, KLHL12, KLHL42, KLK10, KLK11, KMT5C, KPNA5, KRR1, KRT13, KRT15, L2HGDH, L3MBTL3, LAMB2, LAP3, LARS1, LDHD, LDLR, LLGL2, LMTK3, LONRF1, LPCAT4, LPIN3, LRCH4, LRP1, LRP10, LRPPRC, LRRC40, LRRC58, LRRC75B, LRRC8A, LTV1, LY6D, LYAR, LYPLA1, LYRM2, LYRM7, M6PR, MACROH2A2, MALL, MAN1A2, MANBAL, MANEA, MAP2K3, MAP6D1, MAP7D3, MAPK3, MAPK8IP3, MAPKBP1, MARS2, MBLAC2, MBNL3, MBOAT7, MCFD2, MCPH1, MDK, MEAK7, MED15, MEF2D, METAP1D, METTL25, METTL2B, METTL8, MFGE8, MFN1, MFNG, MFSD1, MFSD2A, MFSD2B, MGRN1, MIGA2, MINK1, MKNK2, MMP24OS, MMS22L, MOB1B, MPHOSPH6, MRE11, MRFAP1, MRM2, MROH6, MRPL15, MRPL47, MRPS16, MRPS30, MRPS5, MRS2, MSH2, MSH6, MSRB2, MTAP, MTARC1, MTERF1, MTHFR, MTMR6, MTMR9, MVD, MYB, MYO15B, MYO18A, MYRF, NADK, NAE1, NAGLU, NAPRT, NARS1, NASP, NAT10, NCBP1, NDC1, NDUFAF4, NEBL, NECAB3, NECTIN2, NEK1, NEK4, NETO2, NEU1, NFYB, NGLY1, NHERF1, NHERF4, NHP2, NHSL3, NIPSNAP3A, NKIRAS2, NLN, NLRX1, NME1, NOC3L, NOC4L, NOCT, NOL11, NOLC1, NOP14, NOP58, NPIPB4, NR0B2, NR1D1, NR1H2, NR1H3, NR2C2AP, NRSN2, NSD1, NSL1, NSMAF, NSUN2, NUCLEOLIN, NUDCD1, NUDT5, NUP133, NUP160, NUP205, NUP35, NUP62CL, NUP88, NXT2, OAF, OGFOD1, OGFRL1, OMA1, ORC5, OSBPL3, OSBPL7, OTOP3, PABPC4, PAICS, PAK1IP1, PAK4, PALS2, PAPOLA, PAPOLG, PAQR3, PAWR, PAX8, PAXBP1, PBX4, PBXIP1, PC, PCGF6, PCID2, PCNA, PCNX4, PCSK9, PDCL3, PDHA1, PDHX, PDLIM2, PDS5A, PDSS1, PEAK1, PEDS1, PELI3, PER1, PEX1, PFDN6, PGBD2, PGM2, PHC2, PHF6, PHLDB2, PI4K2B, PIGK, PIGT, PIK3C2B, PINK1, PINX1, PIP4P1, PLA2G15, PLA2G2A, PLA2G6, PLAT, PLAUR, PLCD3, PLCXD1, PLEKHG2, PLEKHG3, PLEKHG6, PLEKHH3, PLEKHM1, PLOD1, PLRG1, PLXNA3, PM20D2, PMM1, PMS1, PNO1, PNPO, PNPT1, POFUT1, POLD4, POLE2, POLR1A, POLR1F, POLR2G, POLR3G, PPARD, PPID, PPP1R13L, PPP1R1B, PPP1R8, PPP2R1A, PPP3CC, PPP6R1, PPT1, PPWD1, PRDX5, PRKCD, PRKDC, PRMT3, PRMT6, PRPF4, PRPF40A, PRPS1, PRR13, PRSS8, PSAP, PSAT1, PSD4, PSIP1, PSME3, PSMG1, PSORS1C1, PTBP2, PTMA, PTOV1, PTPN11, PTPN13, PTPN4, PTPRF, PUM3, PUS1, PUS7, PUS7L, PWP1, PXN, PYCR3, QPRT, QSER1, QSOX1, QSOX2, QTRT2, R3HDM1, RAB43, RAB5C, RABAC1, RABGGTB, RAC2, RAD51, RAI14, RALGDS, RANBP1, RANBP2, RAP1GAP, RAPGEF3, RASSF7, RBBP4, RBBP8, RBCK1, RBFA, RBM12, RBM17, RBM25, RBM27, RBM28, RBM43, RBM8A, RBP1, RCBTB2, RCL1, RDH13, RDH5, RECQL, RGL3, RGP1, RGS9, RHBDF1, RHOC, RHOF, RIOK1, RIOX1, RIOX2, RMI2, RNF138, RNF19B, RNF8, RNPC3, RORC, RPA2, RPAP3, RPE, RPF2, RPGRIP1L, RPRD1A, RRAS, RRN3, RRP15, RRS1, RSL1D1, RTL8A, RUVBL1, RWDD4, S100A14, S100A16, SACK1E, SACS, SBF1, SCFD2, SCLY, SCN5A, SCO1, SDAD1, SDF4, SEC23IP, SEC24C, SEH1L, SEMA3B, SEMA4B, SEMA4G, SERBP1, SERF2, SERINC2, SERINC5, SETD7, SFPQ, SFXN4, SGTB, SH2B3, SH3BGRL3, SH3BP1, SH3BP2, SH3GLB2, SHC1, SHPRH, SHQ1, SIL1, SIRT1, SIRT2, SIRT7, SKA3, SKIC3, SKIC8, SKP2, SLBP, SLC12A2, SLC16A5, SLC1A4, SLC25A12, SLC25A13, SLC25A23, SLC25A25, SLC28A2, SLC29A4, SLC2A1, SLC30A6, SLC35A2, SLC35B4, SLC39A1, SLC39A6, SLC39A7, SLC45A3, SLC67A1, SLC75A1, SLC7A1, SLC9A1, SLC9A3, SLF1, SLF2, SLTM, SMAD5, SMARCA5, SMARCC1, SMARCE1, SMC1A, SMC6, SMIM13, SMIM22, SMIM24, SMIM5, SMIM8, SMPDL3B, SMU1, SNRK, SNRPD1, SNRPD3, SNTA1, SOX13, SPATA20, SPDEF, SPINT1, SPINT2, SPPL2B, SREBF2, SRFBP1, SRSF1, SRSF2, SRSF8, SSB, SSH3, SSR4, ST14, ST3GAL4, ST6GALNAC6, STARD7, STEEP1, STK11IP, STK40, STN1, STRAP, STXBP2, SUN2, SVIP, SYNCRIP, SYNGR3, SYNM, TAF11, TAF15, TAF1A, TBC1D10A, TBCE, TCAF1, TCEA1, TCIRG1, TERF1, TESK1, TFAM, TFB2M, TFE3, TGS1, THAP5, THNSL1, THOC1, THOC7, TIA1, TICAM1, TIMM22, TIMM23, TIMM44, TIMM8A, TIPIN, TLDC2, TLK1, TM7SF2, TMA16, TMED4, TMED6, TMEM120A, TMEM123, TMEM125, TMEM164, TMEM176A, TMEM176B, TMEM184A, TMEM184B, TMEM187, TMEM192, TMEM214, TMEM218, TMEM234, TMEM237, TMEM256, TMEM267, TMEM54, TMEM64, TMEM86A, TMEM8B, TMEM94, TMPRSS4, TNFRSF14, TNIP2, TOB2, TOM1, TOM1L2, TOPBP1, TPP2, TPR, TRA2A, TRA2B, TRAF4, TRAF7, TREX2, TRIB3, TRIM33, TRIM44, TRIP10, TRMT10C, TRMT5, TRPM4, TRPM7, TRUB1, TSC22D2, TSC22D3, TSC22D4, TSEN15, TSLIG3B, TSN, TSPAN12, TSPAN9, TSR1, TTC27, TTC4, TTC8, TTI1, TTLL12, TUBD1, TUBG2, TUBGCP5, TWF2, TXLNG, TXNRD2, TYW1, U2SURP, UBALD2, UBAP1, UBE2D1, UBTF, UCHL5, UMPS, UNC5B, UPF2, URB2, USP13, USP28, USP37, UTP18, UTP20, UTP23, UTP4, UTP6, VAMP2, VAMP5, VASP, VAT1, VBP1, VEGFA, VEGFB, VILL, VIRMA, VPS33A, VPS35, VSIG2, VWA7, WASHC1, WASHC2A, WDR13, WDR3, WDR35, WDR4, WDR46, WDR5, WDR70, WDR74, WDR75, WDR76, WDR82, WDR89, WNK4, WNT4, WNT7A, WRN, WSB2, XPO1, XPO4, XPOT, XRCC3, XRCC5, XYLB, YIPF2, YLPM1, YPEL3, YTHDC1, YTHDC2, YY1AP1, ZBED1, ZBED5, ZBTB22, ZBTB33, ZBTB35, ZBTB39, ZBTB43, ZBTB44, ZBTB6, ZBTB7A, ZBTB7B, ZBTB9, ZC3H13, ZC3H14, ZCCHC4, ZDHHC17, ZDHHC3, ZER1, ZFAND2A, ZFP36L1, ZFP62, ZMYM4, ZNF124, ZNF146, ZNF181, ZNF213, ZNF260, ZNF280B, ZNF30, ZNF302, ZNF311, ZNF33B, ZNF37A, ZNF45, ZNF480, ZNF488, ZNF513, ZNF544, ZNF566, ZNF587B, ZNF589, ZNF638, ZNF644, ZNF687, ZNF689, ZNF695, ZNF718, ZNF737, ZNF761, ZNF770, ZNF780A, ZNF84, ZNG1A, ZNG1B, ZNHIT6, ZSWIM8, ZSWIM9, ZWILCH
Column: 41598_2020_80240_MOESM3_ESM.xlsx-Immature_Goblet_All-Ensembl_ID
Caption: deconvolution has been used to infer cell-type-specific expression quantitative trait loci from bulk RNA-seq data**2**  Supplementary Information

Paper: PMC7801615 (part 1 of 3)
